Paper: PMC7766791
Source: Rummagene, which extracts columns of genes from supplementary tables. Genes are given as human symbols even where the study used another organism, and not in the table's order.

Column: cells-09-02711.nxml--Name
Caption: in disease states conceptualized as neurodevelopmental disorders including schizophrenia (SZ) and bipolar disorder (BD) (**Table 2**)  PCDHs associated with neurodevelopmental disorders. Shown are the members of the PCDH family, their physiological functions in neuronal circuitry development, the disorders associated with their alterations and the main brain areas involvedPCDH19PCDH10PCDH9PCDH8PCDH17PCDH15
Genes (6): PCDH10, PCDH15, PCDH17, PCDH19, PCDH8, PCDH9
